Paper: PMC3580941
Gene lists read by software from the paper's tables and supplementary files (Rummagene). Names were converted to human gene symbols, whatever the organism studied; row order is not kept.

Column: v1.xml-Table_I-Gene
Genes (6): TNMD VIM DCN BGN APELA FN1
